Gene lists read by software from the paper's tables and supplementary files (Rummagene). Names were converted to human gene symbols, whatever the organism studied; row order is not kept.

Genes (1338): AASDH, ABCA2, ABCB7, ABCD4, ABHD18, ABHD2, ABHD3, ABI1, ABL1, ABLIM1, ACACA, ACADM, ACAP2, ACAP3, ACER3, ACO1, ACSL3, ACTB, ACTG1, ACTN1, ACTN2, ACTR10, ACTR2, ACYP2, ADAM23, ADCY9, ADD1, ADGRL1, ADGRV1, ADK, AEBP1, AFDN, AGBL4, AGFG2, AGL, AGO2, AGPAT4, AHCYL1, AHCYL2, AHDC1, AHI1, AKAP10, AKAP7, AKAP9, ALCAM, ALMS1, ALPK1, AMMECR1, AMY2B, ANAPC16, ANK2, ANKAR, ANKDD1A, ANKRD10, ANKRD11, ANKRD12, ANKRD17, ANKRD26, ANKRD44, ANKS1B, ANO10, ANO4, ANO5, ANOS1, ANXA11, AP2B1, AP3B1, AP3B2, AP3D1, APBA1, APBA2, APC, APIP, APOE, APOLD1, APOO, APPL2, ARFGEF1, ARGLU1, ARHGAP10, ARHGAP24, ARHGAP32, ARHGEF11, ARHGEF12, ARHGEF3, ARHGEF4, ARHGEF9, ARID4A, ARID5B, ARL13B, ARL3, ARMC3, ARMC8, ARMCX4, ARMH1, ARMH4, ARNT2, ARSG, ASAP2, ASCC3, ATAD1, ATAD2B, ATE1, ATF7IP2, ATL2, ATP10D, ATP1B1, ATP1B3, ATP2A2, ATP2B1, ATP2B2, ATP2C1, ATP5MJ, ATP5PF, ATP6V1H, ATP9B, ATR, ATRN, ATRNL1, ATRX, ATXN10, AVIL, B3GALNT2, B3GALT5, B3GAT2, BABAM2, BAIAP2, BAIAP3, BAZ2B, BBS2, BCKDHB, BCLAF3, BCR, BDH1, BDP1, BEX3, BICC1, BICD1, BID, BIRC6, BLTP1, BMPER, BMPR1A, BOD1L1, BRAF, BRD10, BRINP1, BRINP2, BRWD1, BSG, BTAF1, BTBD10, BTBD8, C10orf90, C11orf58, C1orf52, C2CD2, C2CD5, C3orf70, C8orf34, C9orf85, CA12, CACHD1, CACNA1A, CACNA1B, CACNA1C, CACNA1D, CACNA2D3, CADM1, CADM2, CADPS, CALD1, CALM1, CALN1, CAMK4, CAMTA1, CAPN7, CAPRIN2, CAPS2, CARMIL1, CARS1, CASD1, CASK, CASTOR2, CAT, CBR4, CC2D2A, CCDC102B, CCDC14, CCDC171, CCDC191, CCDC3, CCDC40, CCDC66, CCDC7, CCDC82, CCDC85A, CCDC88A, CCNC, CCNL2, CCPG1, CCSER1, CCSER2, CD22, CD46, CD47, CDC16, CDC42BPA, CDH12, CDH2, CDH20, CDHR3, CDK13, CDK18, CDK5RAP3, CDK8, CDR2, CELF2, CEP112, CEP164, CEP192, CEP350, CEP43, CEP57, CEP63, CERCAM, CERS4, CFAP221, CFAP44, CFAP70, CHD9, CHKA, CHL1, CHN1, CHPT1, CHST11, CHST15, CISD1, CLASP1, CLASP2, CLCN3, CLEC16A, CLIP2, CLK4, CLMN, CLTC, CLYBL, CMC2, CMIP, CMYA5, CNIH3, CNKSR2, CNOT4, CNTN2, CNTN3, CNTNAP3, CNTNAP3B, CNTNAP4, COA1, COL11A1, COL19A1, COMMD1, COMMD10, COMMD6, COX7C, CPLANE1, CPNE8, CRB1, CREBBP, CRIM1, CRK, CRLS1, CRYBG3, CRYL1, CRYM, CSAD, CSMD1, CSMD3, CSNK1A1, CST3, CTNNA3, CUL5, CWC27, CYFIP2, CYP4V2, CYP7B1, DACH1, DAPK1, DARS1, DCAF10, DCLK1, DCLK2, DCUN1D1, DDHD1, DDX17, DDX18, DDX24, DDX5, DDX50, DEAF1, DECR1, DENND1B, DENND4A, DENND4C, DENND5B, DENR, DGKB, DGKD, DGKG, DHFR, DHRSX, DHX29, DHX32, DHX36, DIP2C, DLC1, DLG2, DLGAP2, DMTF1, DMXL1, DMXL2, DNAAF9, DNAJB14, DNAJB2, DNAJC5, DNM1L, DNMT3A, DOCK10, DOCK3, DPH6, DPP10, DPP8, DPY19L2, DPY19L3, DPYSL2, DRC11, DSCAML1, DYNC2H1, DYNC2I1, DYNC2LI1, DYNLL1, DZIP1, DZIP3, E2F3, ECE1, ECHDC2, ECPAS, EDIL3, EEF1A1, EEIG1, EFCAB6, EFHD1, EFR3B, EGFR, EHMT1, EID1, EIF3E, EIF5, EIF5B, ELMO2, ELOVL6, ELP4, EML4, ENOSF1, ENOX1, EPB41L1, EPB41L2, EPB41L5, EPC1, EPHA4, EPHA5, EPHA6, EPHB1, ERCC8, ERO1B, ESYT2, ETFA, ETFDH, ETV1, EXOC1, EXOC7, EXPH5, EXT1, EXTL2, FAF1, FAM120A, FAM135B, FAM162A, FAM184A, FAM185A, FAM204A, FAM20C, FAM219A, FANCC, FAR1, FARP1, FARS2, FASTKD1, FAT3, FBXL13, FBXL17, FBXL2, FBXL4, FBXL5, FBXL7, FBXO21, FBXO32, FBXO42, FBXW11, FEZ2, FGD4, FGFR1OP2, FGGY, FIGN, FKTN, FMN2, FNBP1L, FNBP4, FNDC3A, FOXG1, FOXJ3, FOXN3, FOXRED1, FRMD4A, FRMD4B, FRS2, FRY, FRYL, FTCDNL1, FTH1, FTL, FTO, FUT9, GAB1, GABRA2, GALNT1, GALNT11, GALNT13, GALNT7, GAPDH, GARNL3, GBE1, GCC2, GCFC2, GFAP, GFPT2, GFRA1, GLCCI1, GLI3, GLMN, GNAO1, GNAQ, GNPTAB, GOLGA4, GOLGA8A, GOLGA8B, GOLGB1, GPATCH2, GPATCH2L, GPATCH8, GPBP1L1, GPC6, GPCPD1, GPHN, GPLD1, GPM6A, GPR155, GPR173, GRAMD1B, GRAMD1C, GREB1, GRIA2, GRID1, GRID2, GRIK2, GRIK4, GRIN2A, GRIP1, GRK3, GRM3, GSE1, GSTCD, GTF2I, HACD2, HACD3, HDAC8, HDDC2, HDHD3, HECTD1, HECTD2, HELZ, HERC1, HERC2, HES4, HGSNAT, HHIPL1, HIBADH, HIBCH, HIF1A, HIF3A, HLTF, HMG20A, HMGCLL1, HMGN1, HMGN3, HNRNPA2B1, HNRNPC, HNRNPD, HNRNPDL, HOOK3, HS3ST5, HS6ST1, HS6ST3, HSD17B4, HSF4, HSP90AA1, HSP90AB1, HSPA1B, HSPH1, HTT, ICA1L, ICE1, IDH2, IDS, IFT88, IGF1R, IGSF11, IL1RAPL1, IMMP1L, IMMP2L, INF2, INO80D, INPP1, INPP4B, INTS10, INTU, INVS, IQCJ-SCHIP1, IRAK1BP1, IRS2, ITFG1, ITGAV, ITSN1, JAKMIP3, JMJD1C, KALRN, KANK1, KANTR, KAT2B, KATNBL1, KBTBD12, KCNIP1, KCNIP4, KCNMB4, KCNN3, KCTD16, KCTD3, KDM4B, KDM4C, KDM5B, KIAA0319L, KIAA0586, KIAA0825, KIAA0930, KIAA1217, KIAA1958, KIDINS220, KIF1A, KIF1B, KIF21A, KIF3A, KIF5C, KIFAP3, KIRREL3, KITLG, KLF12, KLHDC10, KLHL13, KLHL23, KLHL28, KLHL8, KMT2E, KMT5B, KNOP1, KPNA3, KREMEN1, KRIT1, KTN1, L3MBTL4, LAMA2, LAMP2, LANCL2, LARGE1, LARP1B, LCLAT1, LDAH, LDB2, LENG8, LETMD1, LGR4, LHFPL2, LIN52, LINGO1, LMBRD1, LMLN, LMO3, LONP2, LONRF2, LPIN1, LPP, LRMDA, LRP1, LRP12, LRP1B, LRRC1, LRRC3B, LRRC49, LRRC7, LRRFIP2, LRRN1, LSAMP, LTN1, LUC7L3, LUZP1, LYPLAL1, MAD1L1, MAGED1, MAGI1, MAGI3, MAML3, MAN1A2, MAN1C1, MAP1A, MAP1B, MAP3K13, MAP3K14, MAP4K3, MAP4K5, MAP7, MAP9, MAPK10, MAPK4, MAPK8, MAPRE2, MAPT, MARCHF7, MARK1, MARK4, MBD5, MBNL2, MBOAT2, MBP, MCCC1, MCF2L2, MCM9, MDH1, ME1, ME2, MED12L, MERTK, METTL15, MFAP3, MFF, MGAT4C, MGRN1, MGST1, MIB1, MICA, MICAL3, MICU3, MINDY3, MLLT3, MMD2, MNAT1, MOB3B, MOBP, MON2, MPC1, MPHOSPH8, MPPED2, MRAS, MRPL33, MRPS16, MRPS25, MRPS5, MRPS6, MSH3, MT-ATP6, MT-CO1, MT-CO2, MT-CO3, MT-CYB, MT-ND1, MT-ND2, MT-ND3, MT-ND4, MT-ND4L, MT-ND5, MTERF1, MTERF4, MTF2, MTHFD1L, MTIF3, MTMR1, MTMR3, MTR, MTREX, MTUS1, MTX2, MYCBP2, MYEF2, MYO1D, MYO5C, MYO6, MYO9A, N4BP2L2, NAALADL2, NACA, NAIP, NALF1, NAP1L4, NAPEPLD, NASP, NAV3, NBEA, NBEAL1, NCAM1, NCAN, NCKAP1, NCOA1, NCOR1, NCS1, NDFIP1, NDRG2, NDUFA12, NDUFS4, NEDD4L, NEGR1, NEK1, NEK9, NEO1, NF1, NFASC, NFAT5, NFE2L2, NFIA, NHS, NIN, NIPBL, NIPSNAP2, NKAIN2, NKTR, NLGN1, NLGN4X, NMD3, NMNAT3, NNT, NOL4, NOL4L, NOVA1, NPAS3, NPEPPS, NPL, NRCAM, NRDC, NRF1, NRG2, NRP1, NRSN1, NRXN3, NSD3, NSMAF, NSRP1, NTM, NTNG1, NTRK2, NTRK3, NUCB2, NUFIP2, NUP58, NUS1, OAT, OCIAD1, ODR4, OGA, OLA1, ORC2, ORC3, OSBP2, OSBPL6, OTUD7A, PAAF1, PACS1, PAM, PAN3, PARD3, PARD3B, PARG, PARP6, PAXBP1, PBRM1, PC, PCCA, PCDH9, PCGF5, PCLO, PCM1, PCMTD1, PCNX1, PCNX2, PCNX4, PCSK6, PDCD6IP, PDE10A, PDE1C, PDE4B, PDE4D, PDE4DIP, PDE7B, PDK3, PDLIM5, PDXDC1, PEAK1, PEBP1, PER3, PEX5L, PGP, PHACTR1, PHACTR3, PHC1, PHC3, PHF14, PHF20L1, PHF21B, PHIP, PHKB, PHLPP1, PIAS2, PIBF1, PID1, PIGN, PIGZ, PIK3C2A, PITPNC1, PITPNM2, PJA2, PKIA, PKN2, PKP4, PLAGL1, PLCB1, PLCG2, PLEC, PLEKHA5, PLPP1, PLXNA2, PMS1, PNISR, PNN, PNPLA8, POGZ, POLI, POLK, POU2F1, PPFIA2, PPIP5K2, PPM1B, PPM1K, PPM1L, PPP1R12A, PPP1R12B, PPP1R1B, PPP1R9A, PPP2R2C, PPP3CB, PPP3CC, PPP6R3, PPWD1, PREPL, PREX2, PRICKLE2, PRIMPOL, PRKACB, PRKAG2, PRKCA, PRKCE, PRKD1, PRKN, PRP4K, PRR16, PRRC2C, PRSS23, PRTFDC1, PSMA3, PSMG4, PTCD3, PTCH1, PTEN, PTGES3, PTOV1, PTPN13, PTPN4, PTPN9, PTPRG, PTPRK, PURG, PUS7L, R3HDM1, RAB11A, RAB11FIP2, RAB28, RAB3GAP2, RAB6A, RABGAP1, RAD51B, RALGAPA1, RALGAPA2, RALGDS, RALGPS1, RANBP9, RANGAP1, RAPGEF1, RAPGEF5, RAPH1, RASA1, RASA2, RASGEF1B, RAVER2, RB1CC1, RBBP6, RBFOX1, RBFOX2, RBL2, RBM14-RBM4, RBM25, RBM26, RBM39, RBMS3, RBMX, RCAN2, RDX, RECK, REPS1, RERG, REV3L, RFX4, RFX7, RGS11, RGS20, RGS6, RGS9, RHBDD1, RHOB, RHOBTB3, RHOQ, RIC1, RIC3, RIMKLB, RIMS1, RIN2, RNF111, RNF130, RNF150, RNF180, RNF19A, RNF216, RNH1, RNMT, RNPC3, ROBO1, ROCK2, RPAP2, RPL11, RPL14, RPL15, RPL19, RPL23A, RPL24, RPL30, RPL32, RPL35A, RPL37, RPL5, RPLP1, RPS23, RPS24, RPS25, RPS27A, RPS6KA2, RPS6KA5, RPS6KC1, RSF1, RSRP1, RTN1, RTN4, RUFY3, RYK, RYR2, RYR3, SAMD12, SARAF, SASH1, SAT1, SAT2, SBF2, SCAF11, SCAPER, SCFD1, SCFD2, SCG3, SCGB2B2, SCLT1, SCMH1, SCN1A, SCP2, SCRN3, SEC13, SEC31A, SEC62, SEC63, SECISBP2, SECISBP2L, SEMA4B, SENP5, SENP6, SENP7, SERP1, SERPINE2, SETD3, SETD5, SETX, SF1, SF3B1, SFPQ, SFXN1, SFXN5, SGIP1, SGK1, SH3GL3, SH3GLB1, SH3PXD2A, SH3RF1, SHPRH, SIK3, SIPA1L1, SKIC3, SKIC8, SLC22A15, SLC24A2, SLC25A12, SLC25A27, SLC25A29, SLC25A36, SLC25A37, SLC25A46, SLC26A3, SLC27A6, SLC30A10, SLC35D4, SLC35F1, SLC35F5, SLC38A1, SLC38A2, SLC39A11, SLC44A1, SLC4A4, SLC6A1, SLC7A11, SLCO3A1, SLF2, SLTM, SLX4IP, SMAD1, SMC5, SMCHD1, SMG1, SMIM8, SMURF1, SNCA, SNED1, SNRNP70, SNX14, SNX25, SNX29, SOBP, SOD1, SON, SORCS2, SORCS3, SOS2, SOX5, SPAG1, SPATA6, SPATA7, SPIN1, SPOCK1, SPOCK3, SPON1, SPP1, SPPL2B, SPTAN1, SPTBN1, SRGAP1, SRGAP3, SRP14, SRP54, SRRM1, SRRM2, SRSF11, SRSF2, SRSF4, SRSF5, SRSF7, SSBP2, SSBP3, SSH2, ST18, ST3GAL5, ST3GAL6, ST7, ST8SIA1, STARD3, STAT3, STK39, STRBP, STRIP2, STRN3, STXBP1, STXBP5, SUCO, SUGP2, SULT1A1, SUMF1, SUPT3H, SYNDIG1, SYNE1, SYT11, SYT14, TAB2, TAF15, TAF1D, TANC1, TANC2, TANK, TAOK3, TARBP1, TAX1BP1, TBC1D19, TBCA, TBCD, TBCK, TCERG1, TCF25, TCF7L1, TCF7L2, TDRD3, TDRP, TECR, TEFM, TENM2, TENT2, TERF1, TERF2IP, TEX9, TF, TFCP2, TFDP2, TFG, THOC1, THRB, THSD4, THSD7A, TIMP3, TJP1, TLE4, TLK1, TLN2, TM2D1, TM9SF3, TMA7, TMCC1, TMCO1, TMED8, TMEM132B, TMEM144, TMEM168, TMEM232, TMEM260, TMEM38A, TMOD2, TMSB4X, TMTC1, TMTC2, TNPO1, TNR, TNRC6A, TNRC6B, TNRC6C, TNXB, TOGARAM1, TOM1L1, TOM1L2, TOMM7, TOP6BL, TPCN1, TPR, TPT1, TRA2A, TRERF1, TRIM33, TRIM4, TRIM66, TRIM9, TRIP12, TRMT10B, TRPC1, TRPM7, TSC22D1, TSC22D2, TSLIG1, TSPAN7, TSPOAP1, TTC14, TTC17, TTC19, TTC3, TTC8, TUSC3, TUT4, U2SURP, UBA6, UBE2J1, UBE2R2, UBE3A, UBE4B, UBN2, UBR2, UBR3, UBXN4, UFL1, UGGT2, UGP2, UHRF2, UNC79, UNC80, UPF3A, UQCRB, UQCRC2, UQCRH, URI1, USO1, USP15, USP24, USP25, USP3, USP32, USP40, USP47, USP54, VDAC3, VEZT, VGLL4, VPS13A, VPS13C, VPS29, VPS54, VWA8, WASF3, WASHC3, WDFY3, WDPCP, WDR12, WDR17, WDR27, WDR35, WDR59, WDR7, WLS, WNK2, WNK3, WRN, WSB1, WWC1, WWOX, XKR6, XPA, XPO1, XPR1, XRCC5, XRN1, XRRA1, YARS1, YME1L1, YTHDC2, ZBTB43, ZC2HC1A, ZC3H12C, ZC3H8, ZCCHC7, ZDHHC13, ZDHHC17, ZDHHC21, ZEB1, ZER1, ZFAND3, ZFR, ZFYVE16, ZHX3, ZMAT1, ZMYM2, ZMYM4, ZNF197, ZNF207, ZNF248, ZNF273, ZNF277, ZNF280D, ZNF292, ZNF302, ZNF326, ZNF44, ZNF518A, ZNF565, ZNF638, ZNF654, ZNF680, ZNF704, ZNF708, ZNF780B, ZNF793, ZNRF3, ZRANB2, ZRANB3, ZSCAN18, ZSCAN5A, ZSWIM5, ZSWIM6, ZSWIM8
Column: DataSheet6.XLSX-10-SLC30A9
Caption: Click here for additional data file

Genes (423): ABHD3, ABI1, ACAP3, ACER3, ACTB, ACTG1, ACTR2, ACTR3, ADK, AKT3, ALCAM, ALPK1, ANAPC16, ANK2, ANKRD10, ANKRD11, ANKRD44, ANKS1A, AOAH, APOO, APPL2, ARB2A, ARFIP1, ARHGAP20, ARHGAP24, ARHGAP26, ARID4B, ASAH1, ASCC3, ASH1L, ATM, ATP1B3, ATXN1, B2M, BCL2, BIN1, BOD1L1, CACNA1D, CADM1, CADM2, CALM1, CAPZA2, CCND3, CCNL1, CCNY, CD163L1, CDK6, CELF2, CEMIP2, CERS4, CFLAR, CHD9, CHST15, CLASP1, CLEC16A, CLIP2, CLMN, CMIP, COL19A1, CREBBP, CREBRF, CRK, CRYAB, CSMD1, CSNK1A1, CTNNA3, CTTNBP2, CUL1, CYRIA, CYTH1, DCTN4, DDX5, DENND3, DHFR, DHRSX, DIAPH2, DLEU7, DNAAF9, DNAJB2, DNAJC13, DNAJC5, DOCK5, DPP10, DSCAM, DST, DTNB, DYNLL1, EDIL3, EEF1A1, EIF4A2, EIF5, ELF2, ELL2, EML4, EPB41L2, EPC1, ERC1, ERICH1, ESF1, ETV5, EVL, FAM110B, FAM13A, FAM149A, FAR2, FARP1, FBXL20, FBXO42, FCHO2, FGD4, FNBP4, FNDC3A, FOXN3, FOXP1, FRMD4A, FRMD4B, FRYL, FTH1, FTL, FUS, GAB1, GAB2, GALNT2, GAPDH, GATAD2B, GBE1, GCC2, GFAP, GLCCI1, GNA12, GOLGA4, GPATCH2, GPATCH2L, GPBP1, GPCPD1, GRAMD1B, GRID2, GRK3, GSE1, HECTD2, HERC1, HERC4, HIF1A, HIVEP3, HK1, HMGN1, HNRNPA2B1, HNRNPC, HNRNPDL, HSP90AA1, HSP90AB1, HSP90B1, HSPA1B, HSPH1, IBTK, IGF1R, IL17RA, IL1RAPL1, IL6ST, IMMP2L, INF2, INO80D, IQGAP1, IRS2, ITFG1, ITPR1, ITSN1, JAK2, JAZF1, JMJD1C, KBTBD12, KCNIP1, KCNIP4, KDM4B, KIF16B, KIF1B, LDLRAD4, LENG8, LHFPL2, LINGO1, LPP, LRCH1, LRRFIP1, LRRK2, LYST, MAD1L1, MAGI1, MALT1, MAP4K4, MAP7, MAPK14, MARCHF7, MB21D2, MBNL1, MBNL2, MBOAT7, MBP, MCF2L, MCF2L2, MCTP1, MED12L, MEF2A, MERTK, MGAT4A, MIB1, MIS18BP1, MKNK1, MNAT1, MOB3B, MPHOSPH8, MPZL1, MRPS6, MT-ATP6, MT-ATP8, MT-CO1, MT-CO2, MT-CO3, MT-CYB, MT-ND1, MT-ND2, MT-ND3, MT-ND4, MT-ND4L, MT-ND5, MYCBP2, MYO1D, N4BP2L2, NAALADL2, NAIP, NAV2, NAV3, NCK1, NCK2, NEDD4L, NFAT5, NFIA, NFKBIZ, NOL4L, NPAS3, NPEPPS, NPL, NRDC, NUFIP2, NUP160, OPRM1, OSBPL6, PABPC1, PACS1, PAG1, PCDH9, PCP4, PDE1C, PDE4B, PDE4DIP, PDE8A, PEAK1, PEBP1, PELI1, PENK, PEX5L, PHACTR1, PHLPP1, PHYKPL, PILRA, PITPNC1, PKM, PKN2, PLCG2, PLCL2, PLEK, PLEKHA7, PLXNC1, PMS1, PNISR, PNN, PPARD, PPP1CB, PPP1R12A, PRKAG2, PRKCA, PRKCE, PRMT2, PRP4K, PRRC2C, PSMA1, PTGES3, PTPN2, PTPRG, PTPRK, PTPRM, RAB11A, RAB27A, RALGAPA2, RANGAP1, RAPGEF1, RASGEF1B, RB1, RGS12, RNF111, RNF149, RNF220, RPL11, RPL14, RPL15, RPL19, RPL23A, RPL30, RPL32, RPL6, RPLP1, RPS23, RPS24, RPS25, RPS27A, RSRP1, RTN4, RTTN, RUFY3, RYR2, SAMD12, SARAF, SAT1, SCFD2, SCIN, SCLT1, SDCBP, SDCCAG8, SENP6, SERP1, SETBP1, SETX, SFPQ, SH3BGRL, SH3BP5, SIK3, SIPA1L1, SLC16A10, SLC26A3, SLC27A6, SLC30A10, SLC38A2, SLC39A11, SLC44A1, SLC4A7, SLC6A6, SLC7A6, SMURF1, SNCA, SNX27, SNX29, SOCS6, SON, SORCS2, SORL1, SPATA6, SPIDR, SPON1, SPP1, SPTLC2, SRGAP1, SRSF7, SSBP2, SSH2, ST18, ST7, SUMF1, SYNDIG1, TAB2, TAF15, TAF1D, TANC2, TBC1D5, TCF25, TCF4, THRB, TLN2, TMEM181, TMSB4X, TMTC2, TNPO1, TNRC6B, TPM3, TPT1, TRA2A, TRANK1, TRIO, TRIP12, TRPS1, TTC14, TTC17, TTC28, TTC7A, TUBA1A, TUBA1B, TXNIP, UBC, UBE2B, UBE2D2, UBE2J1, UBE2R2, UBXN2B, UGGT2, UHRF2, USO1, USP15, USP36, VPS13C, VTI1A, WDFY3, WDPCP, WNK1, WSB1, WWOX, XPO1, XRCC5, YTHDC2, ZBTB1, ZDHHC21, ZEB1, ZNF292, ZNF518A, ZNF804A, ZRANB2
Column: DataSheet6.XLSX-11-RPL5
Caption: Click here for additional data file

Genes (440): ABHD2, ABHD3, ACACA, ACAP3, ACTB, ACTG1, ADGRL1, ADK, AFAP1, AGBL4, AGO2, AHI1, AJAP1, AKT3, ALCAM, AMZ1, ANK2, ANKRD10, ANKS1B, ANO4, ANO6, AP3D1, APOE, APOLD1, APOO, ARFGEF3, ARHGAP24, ARID5B, ARMCX4, ASH1L, ASIC2, ATF7IP2, ATP1A1, ATP2B1, ATP8A1, ATRNL1, ATXN1, B2M, BAZ2B, BBS9, BCR, BEX2, BEX3, BEX4, BICD1, BIRC6, BPTF, BRINP1, CACNA1A, CACNA1E, CACNA2D1, CACNA2D3, CADM1, CADM2, CALM1, CALN1, CASTOR2, CCDC14, CCDC66, CCND3, CD46, CDH20, CELF2, CEP112, CERS4, CHST11, CLASP1, CLIP2, CMC2, CNTN3, CNTN5, COBL, COL19A1, CREBBP, CREM, CRYAB, CSMD1, CSMD3, CSRNP3, CST3, CTNNA3, CTNND2, CXADR, CYRIB, DDX18, DDX24, DDX5, DGKB, DGKG, DHRSX, DIP2C, DNAJB2, DNM1L, DOCK10, DPP10, DPYSL2, DPYSL5, DSCAM, DSCAML1, DST, DYNLL1, EDIL3, EEF1A1, EGFR, EID1, EIF4A2, EML4, ENOSF1, ENOX1, EPC1, EPHB1, ERC1, ETV1, FAM13A, FGF12, FIGN, FLRT2, FMN2, FNBP4, FOXN3, FOXP1, FRMD4A, FTH1, FTL, FUS, FUT9, GAB1, GALNT1, GALNT13, GALNT2, GALNT7, GAPDH, GFAP, GMDS, GNG7, GNPTAB, GOLGA8A, GOLGA8B, GPATCH2, GPATCH2L, GPC6, GPCPD1, GPM6A, GPR155, GRAMD1B, GRIA2, GRIA4, GRID2, GRM5, GSG1L, HECTD1, HECW1, HERC1, HIBCH, HIF3A, HMGN1, HNRNPA2B1, HNRNPC, HNRNPDL, HNRNPR, HSP90AA1, HSPA1B, HSPH1, IARS1, ICA1, IGF1R, IL1RAPL1, INO80D, IRS2, KAT2B, KCNAB1, KCNIP1, KCNIP4, KCTD16, KDM4B, KIAA0319L, KIAA1217, KIAA1328, KIAA1958, KIF1B, KIF3A, KIF3C, KIZ, KLF12, KLHL23, KLHL28, L3MBTL4, LCOR, LENG8, LINGO1, LMTK1, LPGAT1, LPP, LRFN5, LRMDA, LRP1B, LRP6, LRRC1, LRRC7, LRRFIP1, LRRFIP2, LSAMP, MACF1, MAGI1, MAP1A, MAPK10, MAPK8, MAPT, MBNL1, MBNL2, MBP, MCF2L2, MDGA2, MDH1, MFF, MGST1, MIB1, MMP16, MON2, MPDZ, MRPS5, MRPS6, MT-ATP6, MT-CO1, MT-CO2, MT-CO3, MT-CYB, MT-ND1, MT-ND2, MT-ND3, MT-ND4, MT-ND4L, MT-ND5, MTERF1, MYT1L, N4BP2L2, NAALAD2, NAPEPLD, NBPF1, NCAM1, NDRG2, NFASC, NFIA, NKTR, NLGN1, NOS1, NOVA1, NPAS3, NRCAM, NRDC, NSF, NTNG1, NTRK2, NTRK3, OSBPL8, PAK1, PARD3, PARD3B, PCDH9, PCMTD2, PCNX4, PCP4, PCSK1N, PDCD6IP, PDE4B, PDE4D, PDE5A, PDE7B, PDXDC1, PDZD2, PEBP1, PER3, PEX5L, PHACTR1, PHACTR3, PHYKPL, PIK3CA, PITPNC1, PKP4, PLCG2, PLEKHA6, PLPPR1, PMEPA1, PNN, PPM1B, PPP1R9A, PREX2, PRKCA, PRKCE, PRKD1, PRMT2, PRP4K, PRRC2C, PSAP, PTGES3, PTPN13, PTPRG, PTPRK, QKI, RAB10, RAB11A, RAB3C, RAD18, RAP1GAP, RAPGEF5, RASAL2, RASGEF1B, RBFOX1, RBM39, RDX, REV3L, RFX4, RHOBTB3, RIC3, RIMS2, RIN2, RIT2, RNF111, RNF150, RNF220, RPL11, RPL14, RPL15, RPL23A, RPL30, RPL6, RTN4, RYR2, SARAF, SASH1, SAT1, SBF2, SCD5, SCG3, SCG5, SECISBP2, SENP7, SERPINE2, SFPQ, SGIP1, SGK1, SHC3, SIK3, SLC22A17, SLC24A2, SLC24A3, SLC26A3, SLC27A6, SLC30A10, SLC35D4, SLC39A11, SLC44A1, SMCHD1, SMYD3, SNAP25, SNRNP70, SNTG1, SON, SORCS2, SOS1, SOX5, SPATA6, SPECC1, SPHKAP, SPOCK1, SPOCK3, SPON1, SPTBN4, SRGAP1, SRP14, SRRM2, SRSF11, SRSF5, SRSF7, ST18, ST6GAL2, ST8SIA5, STRBP, SUMF1, SUSD1, SUSD4, SYN2, SYN3, SYNE1, SYT11, SYT14, TAF1D, TAOK3, TARBP1, TAX1BP1, TCF25, TCF4, TCF7L1, TERF2IP, TFDP2, TIMP3, TMBIM6, TMSB4X, TMTC2, TNK2, TNKS, TNR, TNRC6B, TRPC1, TSC22D1, TSPAN5, TSPAN7, TTC17, TUBA1A, TUT4, U2SURP, UBC, UBE4B, UBR5, UGGT2, UNC79, UNC80, UPF3A, UPP2, URI1, USP54, WDPCP, WSB1, WWP2, XKR4, XRCC5, YME1L1, ZDHHC21, ZER1, ZFYVE16, ZHX3, ZMAT1, ZNF207, ZNF248, ZNF302, ZNF385D, ZNF518A, ZNF565, ZNF704, ZNF708
Column: DataSheet6.XLSX-12-CCSER2
Caption: Click here for additional data file

Genes (349): ABHD2, ACTB, ACTG1, ADAM10, ADD1, ADSS2, AGO2, AGPAT4, AGTPBP1, AKT3, ALCAM, ALDH3A2, AMER2, ANAPC16, ANAPC5, ANK2, ANKRD18A, ANO4, APLP1, APOE, APOLD1, APOO, ARAP2, ARFGEF3, ARGLU1, ARID4B, ARL17B, ARMH4, ASH1L, ATP1B1, ATP2B1, ATP8A1, ATXN1, B2M, BAIAP2L2, BBS2, BBS9, BCL2, BIN1, BOK, C10orf90, CADM1, CADM2, CALM1, CAMKMT, CD46, CD81, CDH12, CDH20, CDH8, CDKAL1, CEP128, CEP170, CERCAM, CERS4, CHD9, CLASP1, CLASP2, CLIP2, CLMN, CNTNAP4, COBL, COL19A1, CORO2B, CPEB2, CREBBP, CREBRF, CRYAB, CSMD1, CST3, CTNND2, CYP7B1, DDX24, DDX5, DGKB, DIP2C, DNAJB2, DOCK5, DPP10, DPYSL5, DSCAML1, DST, DYNLL1, DYRK1A, EDIL3, EEF1A1, EEIG1, EFHD1, EFR3B, EHBP1, EID1, ELF2, ENOSF1, ENOX1, EPB41L2, EXOC6B, FANCC, FBXO32, FCHSD2, FDFT1, FRMD4B, FRYL, FTH1, FTL, FTO, FUT9, GAB1, GALNT13, GAPDH, GAS7, GFAP, GPHN, GREB1L, GRIA2, GRIA4, GRID2, GRM3, HAPLN2, HECW2, HERC4, HIBCH, HMGN1, HNRNPA2B1, HNRNPDL, HNRNPU, HS3ST5, HSP90AA1, HSPH1, IGF1R, INF2, INO80D, IRS2, ITPR1, JAKMIP2, JAKMIP3, JAM3, JMJD1C, KATNIP, KCNIP4, KCNMB4, KDM4C, KIF5C, KIRREL3, KLHL3, KMT2C, L3MBTL4, LAMA2, LDLRAD4, LENG8, LGR4, LINGO1, LPGAT1, LPP, LRP1B, LRP6, LRRC1, LRRFIP2, LRRN1, LRRTM3, LRRTM4, LSAMP, LSS, MAML3, MAP4K5, MAPT, MBNL1, MBP, MFF, MIB1, MICAL3, MPDZ, MPHOSPH8, MRPS6, MT-ATP6, MT-CO2, MT-CO3, MT-CYB, MT-ND1, MT-ND2, MT-ND3, MT-ND4, MT-ND5, MTDH, MTMR7, MVB12B, MYO5A, NAALADL2, NALCN, NAPEPLD, NAV2, NBEA, NCAM1, NCOA7, NECAB1, NEGR1, NFIA, NFKBIZ, NKAIN2, NLGN1, NRDC, NRXN3, NSD3, NSMCE2, NT5DC1, NTM, NUFIP2, PACS2, PCDH9, PCGF5, PCP4, PCSK6, PDCD7, PDE10A, PDE4B, PDE5A, PDE8A, PEBP1, PEX5L, PHACTR1, PHLPP1, PIAS1, PIK3C2B, PLCG2, PLPPR1, PNN, PPFIA2, PPM1K, PPP1R9A, PRKCA, PRKCE, PRKD1, PRKN, PRMT2, PRRC2C, PSAP, PTGES3, PTK2, PTPDC1, PTPRK, QKI, RAB11A, RALGAPA2, RANGAP1, RAP1GDS1, RAPGEF3, RASA1, RASGEF1B, RBPJ, RELN, RHOBTB3, RIMS2, RNF130, RNF220, RNH1, RPL11, RPL14, RPL15, RPL19, RPL30, RPL32, RPS23, RPS6KA5, RPS9, RSRP1, RTN1, RUFY3, SASH1, SCD5, SECISBP2L, SELENOW, SEMA3C, SEMA4B, SEMA6D, SERINC1, SGIP1, SGK1, SH3KBP1, SIK3, SIPA1L1, SLC12A2, SLC22A23, SLC26A3, SLC27A6, SLC30A10, SLC39A11, SLC44A1, SLC7A14, SLCO3A1, SMYD3, SNRNP70, SOBP, SON, SORCS2, SORL1, SPOCK3, SRP14, SRSF5, SRSF7, SSBP2, SSH2, ST3GAL5, ST3GAL6, STRN, SUMF1, SYT11, TAF1D, TANC1, TBC1D5, TCF4, TCF7L2, TF, TJP1, TLE4, TMEM144, TMSB4X, TMTC2, TNRC6B, TPT1, TRIM9, TSLIG1, TUBA1A, TUBB4A, TULP4, TUT4, TXNIP, UBC, UBE2D3, UBE2R2, UBE4B, UHRF2, UMAD1, USP32, USP34, USP47, VTI1A, WDFY3, WSB1, WWOX, XPO1, ZCCHC7, ZEB2, ZER1, ZFAND3, ZFYVE16, ZKSCAN1, ZNF302, ZNF565, ZNF652, ZSWIM6
Column: DataSheet6.XLSX-13-ITFG1
Caption: Click here for additional data file

Genes (670): ABCA5, ABCB10, ABCD4, ABCE1, ACACA, ACBD6, ACER3, ADAM22, ADAMTS19, ADARB1, ADARB2, ADK, AGBL4, AGO2, AGTPBP1, AHCYL2, AHI1, AKAP11, AKAP7, AKAP9, ALDH1A2, ANK2, ANKAR, ANKRD12, ANKRD13A, ANKRD17, ANKRD18A, ANKRD26, ANKRD34B, ANKRD36, ANKRD36B, ANKRD36C, ANKS3, AP2B1, APC, ARHGAP20, ARHGEF11, ARL6, ATF7IP2, ATG12, ATG2B, ATP11B, ATP1B1, ATP1B3, ATP2B2, ATP2C1, BAIAP2L2, BCKDHB, BCL11A, BCL11B, BLTP1, BOD1L1, BRD10, BRINP2, BRWD1, BTBD8, BZW2, C11orf58, C1orf21, C2CD3, C2CD5, C8orf34, C9orf72, CACNA1B, CADM2, CADPS, CALB1, CALM1, CAPN7, CAPRIN2, CASK, CBL, CCDC14, CCDC6, CCDC7, CCDC92, CCSER1, CCSER2, CDC42BPA, CDH11, CDH12, CDH7, CDH8, CDH9, CDK14, CDON, CELF2, CEP95, CES4A, CHD6, CHD9, CHL1, CHN1, CHPT1, CHRM3, CHSY3, CLCN3, CLINT1, CLOCK, CLTC, CLVS2, CMC2, CMTM8, CNKSR2, CNNM1, CNOT1, CNOT4, CNTNAP3, CNTRL, COG5, COPA, COPG2, COQ8A, CPNE8, CRB1, CSMD3, CSNK1A1, CTTNBP2, CWC27, CYFIP2, CYRIA, DAAM1, DAB1, DACH1, DACH2, DARS1, DCAF10, DCAF5, DCLK1, DDX1, DDX5, DENND1B, DGKG, DGKH, DGKI, DHX36, DLG2, DLGAP2, DMXL1, DNAJB14, DNAJC10, DNAJC13, DOCK3, DOK6, DST, DTWD2, DYM, DYNC1I1, DYNC1LI2, DYRK1A, DZIP3, E2F3, ECI2, EFNA5, EHBP1, EIF2AK4, EIF4G3, EIF5, ELAPOR2, ELF2, ELOVL6, ELP4, EML5, ENTREP2, ENY2, EPB41L5, EPHA4, EPHA5, EPHA6, ERCC6L2, ESYT2, ETFA, EXOC1, EXOC2, EXOG, EXT2, EYA3, FAF1, FAM120A, FAM120B, FAM169A, FAM184A, FAM204A, FAM78B, FARP1, FBXL17, FBXO22, FCHSD2, FER, FERRY3, FHL1, FNDC3A, FOCAD, FOXN3, FOXRED1, FRA10AC1, FRMPD1, FRRS1L, FRY, FUT9, GABARAPL1, GABRA2, GALNT1, GALNT11, GALNT18, GAP43, GFAP, GLCCI1, GLT1D1, GNAQ, GOLGA8B, GOLT1B, GPATCH2L, GPC6, GPCPD1, GPHN, GPM6A, GPR88, GRAMD1B, GRB10, GRIA1, GRIA2, GRIA3, GRIK2, GRIN2B, GRM3, GSK3B, GSKIP, GTF2H2C, GUCY1A2, HCFC2, HDAC8, HECW2, HERC1, HIBCH, HMGCLL1, HMGN3, HOMER1, HOOK3, HRH2, HS6ST3, ICE1, IL6ST, INO80D, INPP4A, INPP5F, IPMK, IQCJ-SCHIP1, IREB2, JAK2, JAKMIP2, JAZF1, JMJD1C, KCNB2, KCNH7, KCTD16, KIAA0319L, KIAA0825, KIAA1328, KIAA1549L, KIAA1958, KIF21A, KIF2A, KIFAP3, KLF12, KLHL13, KMT5B, KRIT1, KTN1, L3MBTL4, LANCL2, LARP1B, LCOR, LDAH, LDHA, LDLRAD4, LIN52, LINGO1, LINGO2, LONP2, LPIN1, LPP, LRCH1, LRFN5, LRP6, LRRC49, LRRC7, LRRTM3, LSAMP, LYST, MACO1, MAEA, MAN1A2, MAP3K4, MAP4, MAPDA, MAPK1, MAPK10, MAPK8, MAPRE2, MARCHF4, MARCHF7, MARK1, MAX, MBD5, MBOAT2, MCF2L2, MCU, MDGA2, MDH1, ME1, ME2, ME3, MED12L, MED21, MGST3, MIA2, MIA3, MICU2, MICU3, MINDY3, MIPOL1, MLF1, MLLT10, MMP16, MOB3B, MON2, MPDZ, MPHOSPH8, MSH3, MTCL1, MTHFD1L, MTR, MTREX, MTUS2, MTX2, MYCBP2, N4BP1, NAA16, NAA35, NAGPA, NALF1, NAP1L1, NAP1L4, NAV2, NAV3, NBEA, NBPF1, NBPF3, NCOA2, NCOA5, NDUFA12, NEGR1, NEK1, NEK10, NEK11, NF1, NFRKB, NHLRC2, NHS, NKAIN2, NKTR, NLGN1, NLK, NMD3, NOS1, NPAS3, NPEPPS, NRCAM, NRDC, NRG1, NRG2, NRSN1, NSD3, NSF, NSMCE2, NTM, NTRK2, ODR4, OGA, OLA1, ORC3, OSBPL6, OSBPL8, OSGEP, OTOF, OTUD4, OXR1, PAK3, PAM, PANK3, PAPSS1, PARP1, PATJ, PAWR, PCGF5, PCLO, PCM1, PCMTD1, PCNX1, PCNX2, PCNX4, PCP4, PDCD6IP, PDE10A, PDE3B, PDE4B, PDE4DIP, PDE7A, PDE7B, PDE8A, PDIA6, PDXK, PGP, PHF14, PHIP, PHKB, PIAS2, PIBF1, PICALM, PID1, PIK3CA, PILRB, PJA2, PKIA, PKN2, PKP4, PLAGL1, PLEKHA5, PLEKHM3, PLGLB1, PLPPR1, PLPPR4, PMS1, PNMA2, PPFIA2, PPIA, PPM1B, PPP1R9A, PRKACB, PRMT2, PRP4K, PRPF40B, PSMA1, PSMD1, PSMF1, PTK2, PTPDC1, PTPN13, PTPN4, PTPRG, PTPRM, PUS7L, PWWP2A, R3HDM1, RAB28, RAB3C, RAB3GAP2, RALGAPA1, RALGAPB, RALGPS2, RAP1GDS1, RASA2, RASAL2, RASGEF1B, RASGRF2, RBFOX2, RBM41, RBMS1, RBMS3, REPS1, REV3L, RFX7, RHEB, RHOBTB3, RHOQ, RICTOR, RIMS1, RIMS2, RIT2, RNF130, RNF150, RNF175, RNF19A, RNPC3, ROBO1, RPL19, RPL6, RPS6KA2, RPS6KA5, RPS6KC1, RSRP1, RTN1, RTN4, RYR2, SAMD12, SAT1, SBF2, SCAPER, SCLT1, SCMH1, SCN3A, SEC22A, SEC24B, SEMA3A, SEMA6A, SENP7, SESN1, SETBP1, SETD2, SETX, SH3GLB1, SH3KBP1, SH3YL1, SHPRH, SIK3, SIPA1L1, SLC12A5, SLC12A8, SLC16A10, SLC22A15, SLC24A2, SLC24A3, SLC25A12, SLC25A36, SLC25A37, SLC26A3, SLC2A13, SLC30A10, SLC30A9, SLC35F1, SLC36A4, SLC37A1, SLC4A10, SLC4A8, SLC8A1, SLC8A3, SLCO3A1, SMC6, SMYD3, SNAP25, SNAP91, SNCA, SNTG2, SNX13, SON, SORBS2, SOS1, SPAG1, SPG11, SPIN1, SPOCK1, SS18L1, ST7, STAT4, STAU2, STMN2, STRBP, STRN3, STXBP1, STXBP5, STXBP5L, SUB1, SULT4A1, SUPT3H, SYBU, SYN2, SYNDIG1, SYNPR, SYT1, SYT14, TACR1, TAF1D, TANC2, TANK, TAOK3, TARBP1, TATDN3, TBC1D31, TBC1D4, TBCA, TBCD, TBCK, TCAF1, TCERG1, TENM1, TENM2, TET2, TEX15, THRB, THSD7A, TIMM23B, TLE4, TLK1, TM9SF3, TMCC1, TMEM232, TMEM74B, TMOD2, TNIK, TNRC6A, TNRC6C, TOR1AIP2, TP53BP1, TRA2B, TRAK2, TRAPPC12, TRPC1, TSGA10, TSPAN3, TSPAN5, TTC14, TTC17, TTC3, UBE3A, UBE3C, UBQLN1, UGGT2, UMAD1, UNC13B, UNC80, UQCRC2, USP15, USP32, USP40, USP47, UVSSA, VEZT, VGF, VPS13C, VPS29, VPS41, VPS4B, VPS53, VPS8, VSTM2B, VWA8, WASF1, WDR17, WDR59, WLS, WNK2, WRN, WSB1, XKR4, XPA, XPO1, XPO4, XRN1, ZBTB1, ZBTB11, ZC3H12C, ZC3H14, ZCCHC7, ZDHHC17, ZDHHC2, ZFYVE9, ZNF248, ZNF385B, ZNF385D, ZNF439, ZNF518A, ZNF573, ZNF638, ZNF654, ZNF658, ZNF704, ZNF804A, ZRANB2, ZXDC
Column: DataSheet6.XLSX-14-MPP6
Caption: Click here for additional data file

Paper: PMC8554124 (part 19 of 20)
